Paper: PMC9986518
Gene lists read by software from the paper's tables and supplementary files (Rummagene). Names were converted to human gene symbols, whatever the organism studied; row order is not kept.

Column: mmc1.docx-4-Gene_Related
Caption: Supplementary Material
Genes (11): AARS1, ALDH1A2, BCAT2, GCKR, GLS2, KLKB1, MIP, PPM1K, SLC1A4, SLC2A4, ZPR1

Column: mmc1.docx-4-Ensembl_ID
Caption: Supplementary Material
Genes (9): ALDH1A2, BCAT2, GCKR, GLS2, KLKB1, MIP, SLC1A4, SLC2A4, ZPR1
